Gene lists read by software from the paper's tables and supplementary files (Rummagene). Names were converted to human gene symbols, whatever the organism studied; row order is not kept.

Genes (20): ASXL1, BCOR, DNMT3A, EZH2, IDH1, IDH2, KRAS, NPM1, NRAS, PTPN11, RAD21, RUNX1, SF3B1, SRSF2, STAG2, TET2, TP53, U2AF1, WT1, ZRSR2
Column: 41375_2023_1884_MOESM1_ESM.docx-0-Unnamed_0
Caption: Key findings were validated in a published cohort of **1**  Supplemental Material

Paper: PMC10244159
